Paper: PMC2661257
Source: Rummagene, which extracts columns of genes from supplementary tables. Genes are given as human symbols even where the study used another organism, and not in the table's order.

Column: pmed.1000046.s002.xls-SUPP_TABLE-Supplementary_Table_S2
Caption: molecules overexpressed in pancreatic cancers that are included in the compendium is provided in **Table S2**  List of molecules reported to be overexpressed in pancreatic cancers.(1.95 MB XLS)  Click here for additional data file
Genes (2469): A1BG A2M AACS ABCB1 ABCC3 ABCC5 ABCC8 ABCC9 ABCG2 ABHD12 ABI3 ABL2 ABLIM2 ABTB2 ACAA2 ACACA ACADVL ACAP2 ACAT1 ACBD4 ACE ACHE ACIN1 ACKR5 ACLY ACO2 ACOT4 ACOT7 ACOX2 ACRV1 ACSL1 ACSL5 ACTA1 ACTA2 ACTB ACTC1 ACTG1 ACTG2 ACTN1 ACTN4 ACTR2 ACTR3 ACTR3B ACVR1 ACVR1B ACVR2A ACVRL1 ADAM10 ADAM15 ADAM17 ADAM33 ADAM8 ADAM9 ADAMTS1 ADAMTS2 ADCYAP1 ADGRF1 ADGRF5 ADH1B ADH1C ADIPOQ ADIRF ADM ADNP ADRB3 ADRM1 AEBP1 AFDN AGO2 AGPAT1 AGR2 AGR3 AGRN AGT AGTR1 AHNAK2 AHSG AIM2 AK1 AK2 AK3 AKAP12 AKAP13 AKAP8L AKR1B1 AKR1C3 AKR1C4 AKT1 AKT2 ALB ALCAM ALDH1A1 ALDH1A3 ALDH1B1 ALDH2 ALDOA ALG6 ALOX12 ALOX5 ALPG ALPK3 ALYREF AMBP AMIGO2 AMY1A ANAPC2 ANG ANGPT2 ANKIB1 ANLN ANO1 ANPEP ANTXR1 ANXA1 ANXA10 ANXA2 ANXA4 ANXA5 ANXA6 ANXA8 AOC3 AOPEP AP1G1 AP1M2 AP1S1 AP2A1 AP2B1 AP2M1 AP2S1 AP3B1 AP3D1 APCS APEH APH1B APLP1 APLP2 APOA1 APOA2 APOA4 APOB APOC1 APOD APOE APOH APP APRT AQP3 AQP5 AQP8 ARCN1 AREG ARF5 ARG1 ARG2 ARHGAP26 ARHGAP29 ARHGAP4 ARHGAP42 ARHGDIA ARHGDIB ARHGEF1 ARHGEF15 ARID1A ARID4B ARIH2 ARL4C ARL4D ARL6IP1 ARL6IP5 ARMC9 ARPC1A ARPC1B ARPC3 ARPC4 ARPC5 ARSA ARTN ARVCF ASAP1 ASAP2 ASGR1 ASPH ASPM ASS1 ATF4 ATF6 ATG13 ATM ATN1 ATOX1 ATP12A ATP1B1 ATP1B3 ATP2A2 ATP2A3 ATP2B1 ATP2B4 ATP5MC1 ATP5MC3 ATP5MF ATP5MG ATP5PB ATP5PD ATP5PO ATP6AP1 ATP6AP2 ATP6V0B ATP7A ATXN2L AURKA AXL AZIN1 B2M B3GNT3 B4GALNT1 B4GALT3 B4GALT4 BACE2 BAG3 BAG5 BAIAP2L2 BAK1 BARD1 BARHL1 BARX1 BASP1 BAX BCAR3 BCAS1 BCKDHB BCL2 BCL2L1 BCL6 BCL7B BCL7C BDNF BECN1 BEST1 BEST3 BEX1 BGLAP BGN BHLHE40 BIK BIN1 BIRC3 BIRC5 BIRC7 BKGD BMAL2 BMI1 BMP2 BMP4 BMPR1A BMPR2 BNIP3 BOK BOP1 BPHL BRD2 BSG BST2 BTBD1 BTBD2 BTD BTF3 BTK BTN3A1 BTN3A2 BTN3A3 BUB1 BUB1B BUB3 C19orf12 C19orf33 C19orf53 C1QA C1QB C1QBP C1QTNF1 C1R C1S C2 C3 C4A C4BPA C9 CA1 CA9 CAB39 CABIN1 CACNB2 CAD CALCR CALCRL CALD1 CALM1 CALM2 CALM3 CALML5 CALR CALU CAMK2N1 CAMSAP2 CAP1 CAPG CAPN1 CAPNS1 CARD10 CARD11 CARD14 CASP1 CASP3 CASP4 CASP6 CASP8 CAT CAV1 CAV2 CBFB CBLB CBX3 CCDC33 CCDC80 CCDC9B CCKAR CCKBR CCL1 CCL11 CCL15 CCL18 CCL2 CCL20 CCL21 CCL24 CCL3 CCL3L1 CCL4 CCL5 CCN1 CCN2 CCN4 CCN6 CCNA2 CCNB1 CCNB2 CCND1 CCND2 CCND3 CCNE1 CCNG2 CCNI CCNL1 CCPG1 CCR1 CCR5 CCR6 CCT2 CCT3 CCT4 CCT5 CD109 CD151 CD160 CD2AP CD34 CD37 CD40 CD44 CD46 CD55 CD58 CD59 CD68 CD74 CD81 CD82 CD83 CD84 CD9 CD99L2 CDA CDADC1 CDC123 CDC20 CDC25A CDC25B CDC25C CDC37 CDC42EP1 CDH1 CDH11 CDH17 CDH18 CDH2 CDH3 CDH5 CDH8 CDK11B CDK17 CDK2 CDK2AP2 CDK4 CDK9 CDKN1A CDKN1B CDKN1C CDKN2A CDKN2D CDO1 CDV3 CDX2 CEACAM1 CEACAM3 CEACAM5 CEACAM6 CEACAM7 CEBPB CEBPZ CELA1 CELA2B CELA3A CELA3B CELF1 CELSR1 CELSR3 CEMIP CENPA CENPF CENPM CEP170 CEP170B CEP55 CERT1 CETN1 CETN2 CFB CFDP1 CFH CFHR1 CFL1 CHCHD3 CHD9 CHEK1 CHGA CHI3L1 CHL1 CHMP1A CHN1 CHST15 CHSY1 CHUK CIB1 CIZ1 CKS1B CKS2 CLCN3 CLDN1 CLDN15 CLDN16 CLDN18 CLDN2 CLDN4 CLDN5 CLEC2B CLEC3B CLEC4A CLIC1 CLIC3 CLIC4 CLINT1 CLPP CLTB CLU CMBL CNN1 CNN3 CNNM4 CNPPD1 CNR1 CNR2 CNTLN CNTN1 COL10A1 COL11A1 COL12A1 COL14A1 COL16A1 COL17A1 COL1A1 COL1A2 COL2A1 COL3A1 COL4A1 COL4A2 COL4A3 COL5A1 COL5A2 COL6A1 COL6A2 COL6A3 COL8A1 COL8A2 COLEC10 COMP COPB2 COPE COPS2 COPS3 COPS5 COTL1 COX17 COX5B COX6B1 COX6C COX7B COX7C COX8A CP CPA1 CPB1 CPD CPE CPM CPSF1 CPT1B CRABP1 CRABP2 CREB5 CRH CRIP1 CRIP2 CRISP3 CRP CSDE1 CSF1 CSF3 CSK CSNK1A1 CSNK2B CSRP1 CST1 CST2 CST3 CST4 CST6 CSTA CTBP1 CTBS CTHRC1 CTNNA1 CTNNB1 CTNND1 CTRB1 CTSB CTSC CTSD CTSE CTSF CTSH CTSK CTSL CTSS CTSV CUTA CWC27 CXCL10 CXCL11 CXCL14 CXCL3 CXCL5 CXCL8 CXCL9 CXCR3 CXCR4 CYB5R3 CYBA CYC1 CYCS CYP19A1 CYP1A1 CYP1A2 CYP27B1 CYP2B6 CYP2C8 CYP2C9 CYP2D6 CYP2E1 CYP2S1 CYP3A4 CYP4F12 DAAM1 DAB2 DAO DAP DAPK3 DARS1 DAZ1 DAZ3 DAZ4 DBN1 DCBLD2 DCLK1 DCN DCTN1 DCXR DDAH2 DDR1 DDT DDX17 DDX21 DDX39A DDX3Y DENND11 DERL1 DES DGAT1 DGKA DGUOK DHPS DHRS12 DHRS9 DHX35 DIO1 DIO2 DKK1 DKK3 DLGAP4 DLGAP5 DLK1 DLL1 DLL3 DMBT1 DMXL2 DNAJA2 DNAJB1 DNASE1 DNASE2 DNM2 DNMT1 DOCK1 DPP7 DPT DPYSL2 DPYSL3 DRAP1 DST DTL DUOX2 DUSP1 DUSP14 DYNC2I2 DYRK1B EBAG9 EBF4 EBPL ECM1 EDC4 EDN3 EDNRA EEF1A1 EEF1D EEF1G EEF2 EFEMP1 EFNB2 EGF EGFR EGR2 EHF EID2 EID2B EIF1AX EIF2AK2 EIF2B4 EIF3C EIF3E EIF3G EIF4A1 EIF4A3 EIF4H EIF5A EIF5A2 ELF4 ELK3 ELMO3 ELOB ELOVL1 ELOVL4 EMP1 ENC1 ENO1 ENO2 ENPP2 ENTPD1 ENTPD2 ENTREP1 ENTREP3 EPB41L2 EPHA2 EPHA3 EPHA4 EPHB2 EPHB3 EPHB6 EPHX1 EPS8L1 EPS8L3 EPYC ERBB2 ERBB3 ERCC1 EREG ERLIN2 ERN2 ERO1A ESM1 ESPN ESR1 ETV1 ETV5 EVI2B EXOSC4 EZR F13A1 F2 F2R F2RL1 F3 F5 FABP1 FADS1 FAM114A2 FAM162A FAM3A FAM3C FAM3D FAP FAS FASLG FASN FBH1 FBL FBLN1 FBN1 FBP1 FBXW11 FCGBP FCGR2A FCGRT FCHO1 FDPS FEN1 FERMT2 FGA FGB FGF1 FGF2 FGF5 FGF7 FGFBP1 FGFR1 FGFR2 FGFR4 FGG FGR FHL2 FHOD3 FIS1 FKBP11 FKBP1A FKBP4 FKBP8 FKTN FLNA FLNB FLNC FLT1 FLT4 FMNL3 FMO5 FN1 FOLR2 FOS FOSL1 FOSL2 FOXA3 FOXJ1 FOXM1 FOXP1 FOXQ1 FRMD5 FRZB FSCN1 FSTL1 FTL FUBP3 FUT3 FUT6 FUT8 FXYD3 FXYD5 FYN G0S2 G3BP2 G6PD GABRA2 GABRG2 GABRP GADD45GIP1 GALC GALE GALNT2 GALNT4 GALNT5 GALNT6 GALP GANAB GAPDH GAS1 GAST GATA2 GATA3 GATA5 GATM GBP2 GCDH GCNT1 GDF15 GDI1 GDI2 GFRA3 GFUS GGA2 GGH GGT5 GIMAP4 GINS2 GINS3 GIPC1 GIPR GJB2 GJB3 GLA GLG1 GLI1 GLMN GLOD4 GLRX GLS GLUD1 GLUL GLYAT GMDS GMFG GMPPB GMPS GNA11 GNA14 GNA15 GNAI1 GNAI2 GNAS GNAT2 GNAZ GNB2 GNB3 GNG13 GNG7 GNRHR GOLGA2 GOLGA3 GOLGA5 GOLM1 GOT1 GP2 GPBP1 GPC1 GPER1 GPI GPNMB GPR107 GPR3 GPR50 GPR87 GPRC5A GPX1 GPX2 GPX3 GRAMD1A GRAMD1C GRAP2 GRB10 GREB1 GREM1 GRHPR GRIA2 GRK5 GRN GSN GSTM4 GSTP1 GUK1 GULP1 GYS1 GYS2 GZMK H1-0 H1-10 H2AC18 H2AJ H2AX H2AZ1 H2AZ2 H2BC12L H2BC21 H2BC9 H4C1 HACD3 HAPLN3 HAS3 HBA1 HBB HBD HBE1 HBEGF HCK HCRT HDAC9 HDC HDGF HDHD3 HEMGN HEPH HERC5 HEXA HGF HHIP HIF1A HIRIP3 HIVEP3 HK2 HLA-A HLA-B HLA-C HLA-DMA HLA-DMB HLA-DOB HLA-DPB1 HLA-DQA1 HLA-DRA HLA-E HLA-F HLA-G HLCS HLF HLX HMGA1 HMGA2 HMGB2 HMGB3 HMGCS2 HMMR HMOX1 HNMT HNRNPA1 HNRNPA2B1 HNRNPC HNRNPDL HNRNPK HNRNPL HOMER1 HOPX HOXA10 HOXA11 HOXA5 HOXB2 HOXB5 HOXB6 HOXB7 HOXB9 HOXC10 HOXC6 HOXC9 HOXD11 HOXD3 HP HPCAL1 HPGD HPS3 HPS4 HPSE HPX HRAS HRG HS3ST1 HS3ST2 HSD17B1 HSD17B8 HSFY1 HSP90AB1 HSPA12A HSPA1A HSPA4 HSPA5 HSPA6 HSPA8 HSPB1 HSPG2 HSPH1 HTR3C HTRA1 HYOU1 IAPP ICA1 ICAM1 ICAM2 ICMT ID1 ID2 ID3 IDH1 IDH2 IDH3G IDS IDUA IER2 IFI16 IFI27 IFI27L2 IFI30 IFI6 IFIT5 IFITM1 IFITM2 IFITM3 IFNG IFNGR2 IFT27 IGF1 IGF1R IGF2 IGF2BP3 IGF2R IGFBP1 IGFBP2 IGFBP3 IGFBP4 IGFBP5 IGFL2 IGL IGLL1 IGSF6 IK IKZF2 IL10 IL10RA IL11 IL12A IL12B IL13RA1 IL15RA IL18 IL1B IL1R2 IL1RN IL2 IL2RG IL32 IL6 ILF2 ILF3 ILK IMPA2 IMPDH1 INAVA INHA INHBA INHBB INPP4B INPPL1 INS INSM1 INTS13 INTS3 IP6K1 IPO5 IQCE IRAK1 IRF7 IRF8 IRF9 IRS1 IRS2 ISG15 ISLR ISM1 ITGA1 ITGA2 ITGA3 ITGA5 ITGA6 ITGAE ITGAM ITGB1 ITGB2 ITGB4 ITGB5 ITGB6 ITGB8 ITGBL1 ITIH2 ITIH4 ITM2A ITPR2 ITPR3 JAG1 JAG2 JCHAIN JPH3 JPT1 JUN JUNB JUND JUP KALRN KARS1 KCNA5 KCNAB2 KCNH2 KCNH7 KCNJ8 KCNK1 KCNK2 KCNN4 KCTD2 KCTD5 KDELR1 KDELR3 KDM5C KDR KERA KHDRBS1 KIF14 KIF20A KIF26A KIF2C KIF4A KISS1R KIT KLF13 KLF2 KLF4 KLF5 KLF6 KLHL29 KLHL3 KLHL41 KLK1 KLK10 KLK6 KLK7 KNG1 KNTC1 KPNA2 KRAS KRIT1 KRT1 KRT10 KRT13 KRT15 KRT16 KRT17 KRT18 KRT19 KRT20 KRT23 KRT4 KRT5 KRT6A KRT6B KRT7 KRT8 KRT80 KRT82 L1CAM LAD1 LAIR2 LAMA3 LAMA4 LAMA5 LAMB1 LAMB3 LAMC2 LAMP5 LAMTOR2 LAP3 LAPTM5 LARP1 LARP1B LASP1 LBH LBR LCK LCN2 LCP1 LDHA LDHB LEF1 LEFTY1 LETM1 LETMD1 LGALS1 LGALS3 LGALS3BP LGALS4 LGALS7 LGALS9 LGI1 LGMN LHB LHCGR LHFPL2 LIG4 LILRB2 LIMA1 LIME1 LIPA LIPH LMAN1L LMNA LMNB1 LMNB2 LMO4 LMO7 LOX LOXL1 LOXL2 LPAR2 LPCAT3 LRFN1 LRG1 LRP1 LRP11 LRP5 LRRC15 LRRC31 LRRN1 LSM1 LSM4 LSM7 LSP1 LSR LST1 LTB LTB4R LTBP1 LTF LUM LY6E LY6H LYN LYPLA1 LYPLAL1 LYZ MAB21L1 MACF1 MACROH2A1 MAD1L1 MADCAM1 MADD MAEA MAFB MAFG MAGEC1 MAGED2 MAL2 MALL MAN2B1 MANF MAOA MAP2K2 MAP2K3 MAP2K4 MAP3K10 MAP3K13 MAP3K14 MAP3K4 MAP4K2 MAP4K4 MAP7 MAP7D3 MAPK8 MARCKS MARCKSL1 MARK3 MASP1 MAT2A MATK MATN3 MCAM MCF2 MCF2L MCL1 MCM2 MCM4 MCM7 MCTS1 MDH1 MDH2 MECOM MED22 MED23 MED29 MEF2A MEF2C MEF2D MEGF6 MELK MEP1B MET METAP2 METTL22 MEX3B MFAP2 MFGE8 MGAT2 MGAT4B MGLL MGP MGST1 MGST3 MIA MIA3 MIB1 MICAL2 MID1IP1 MIF MINDY1 MIS18A MKI67 MLC1 MLLT10 MLPH MMP1 MMP10 MMP11 MMP12 MMP14 MMP15 MMP2 MMP28 MMP3 MMP7 MMP9 MMRN1 MOCS1 MOGAT1 MPG MPP3 MPPED1 MPZ MPZL2 MRC1 MREG MRPL12 MRPL13 MRPL2 MRPL3 MRPL40 MRPS12 MRPS16 MRPS21 MRPS30 MRPS35 MS4A2 MS4A8 MSH2 MSH5 MSL2 MSLN MSMB MSN MST1R MT1E MT1F MT1H MT1X MT2A MTERF2 MTF2 MTHFD1L MTHFD2 MTIF2 MTMR11 MTMR4 MTTP MTX1 MUC1 MUC13 MUC17 MUC2 MUC3A MUC4 MUC5AC MUC5B MUC6 MVP MX1 MXRA5 MYB MYBL2 MYC MYCN MYH11 MYH9 MYL6 MYL9 MYLK MYO10 MYOF NACA NALCN NAP1L1 NAP1L3 NASP NAV2 NBL1 NCAPG NCBP1 NCEH1 NCF1 NCOA3 NCOA6 NDC80 NDEL1 NDFIP1 NDN NDRG1 NDRG3 NDUFA13 NDUFA5 NDUFB2 NDUFB4 NDUFC1 NDUFS2 NDUFS3 NDUFS5 NDUFS8 NEB NECTIN4 NEDD8 NEDD9 NELFE NES NET1 NETO2 NFATC1 NFKB1 NFYA NFYB NGF NGRN NKRF NLE1 NLGN4X NME1 NME2 NME4 NME9 NMI NMU NNMT NNT NOL7 NOP10 NOP58 NOS2 NOTCH3 NOTCH4 NPAS1 NPC1L1 NPC2 NPDC1 NPR3 NQO1 NR1H2 NR2F1 NRG1 NRN1 NRP1 NRP2 NSD2 NSDHL NSG1 NT5E NTF3 NTF4 NTRK1 NTSR1 NUBP1 NUCB1 NUDT16L1 NUDT4 NUDT5 NUFIP1 NUPR1 NUSAP1 NXF3 OAS1 OAT OAZ1 OCRL OGDH OLFM4 OLFML2B OLR1 OPA3 OR51B2 OR5I1 ORMDL1 OSBPL10 OSBPL2 OSBPL3 OSBPL8 OSGIN1 OSTM1 OVOL2 OXSM P2RX7 P2RY2 P2RY6 P4HA1 P4HB PABPN1 PADI1 PAF1 PAGR1 PAH PAK1IP1 PAK2 PALLD PALM PAM PAQR6 PARK7 PARP3 PARP9 PARPBP PBK PBX2 PCBD1 PCCA PCDH1 PCDH7 PCDHGA1 PCDHGC5 PCGF2 PCK1 PCLAF PCNA PCNT PCNX3 PCOLCE PCP4 PCSK1 PCSK2 PCSK6 PDCD6IP PDE4DIP PDGFA PDGFB PDGFC PDGFRA PDGFRB PDGFRL PDK1 PDK4 PDLIM7 PDX1 PEBP1 PECAM1 PEX1 PEX16 PEX26 PEX5 PEX7 PFDN5 PFKP PFN1 PGAM1 PGAM2 PGAM4 PGAP4 PGAP6 PGC PGD PGK1 PGM1 PGRMC1 PHB2 PHF1 PHLDA1 PHLDA2 PI15 PI3 PICALM PIEZO1 PIGL PIGZ PIK3C2B PIK3CA PIK3CD PILRB PIM1 PIP5K1B PITX1 PITX3 PJA2 PKIA PKIB PKM PKN1 PKN3 PKP3 PKP4 PLA1A PLA2G10 PLA2G2A PLA2G4A PLAAT3 PLAAT4 PLAC8 PLAG1 PLAT PLAU PLAUR PLEC PLEK PLEK2 PLEKHF1 PLEKHG2 PLG PLK1 PLK2 PLOD2 PLS1 PLS3 PLSCR3 PLTP PLXDC2 PLXNA1 PLXNB1 PMAIP1 PMEPA1 PML PMP22 PNLIP PNMA1 PNMA8B PNN PNPLA4 PNPO PODNL1 PODXL POGK POLD4 POLE2 POLE3 POLG POLL POLR1D POLR1E POLR2J POLR2K POLR3K PON1 POSTN PPARA PPARG PPDPF PPIA PPIB PPIC PPIG PPIH PPM1B PPP1CA PPP1CB PPP1R11 PPP1R12A PPP1R14A PPP2R5A PPP2R5D PPP3CA PPP3R1 PPP4C PPP6C PPT2 PPY PRC1 PRDX1 PRDX2 PRELP PREP PRKAR1A PRKAR1B PRKCB PRKCI PRKCSH PRKD2 PRKX PRMT1 PRMT2 PRMT5 PROCR PROM1 PRPF38A PRPF4 PRPS1 PRR11 PRRC2C PRSS1 PRSS2 PRSS23 PRSS3 PRSS8 PSAP PSAT1 PSCA PSENEN PSG1 PSG11 PSMA6 PSMA7 PSMB2 PSMB3 PSMB4 PSMB7 PSMB8 PSMC3 PSMC4 PSMD1 PSMD11 PSMD14 PSMD3 PTAFR PTBP2 PTCD3 PTGER4 PTGES PTGIS PTGS2 PTH1R PTK6 PTK7 PTMA PTMS PTP4A1 PTP4A2 PTPN12 PTPN13 PTPN14 PTPN21 PTPN22 PTPN23 PTPRC PTPRF PTPRH PTPRN2 PTTG1 PURB PVALB PWP2 PYCR1 PYGB PYGL QDPR QPCT RAB1A RAB1B RAB20 RAB22A RAB25 RAB27A RAB2A RAB31 RAB34 RAB4A RAB8A RABAC1 RABEP1 RABGGTA RABIF RAC1 RAC2 RACK1 RAD23A RAD23B RAD51 RAF1 RAI14 RAMAC RAMP1 RAMP2 RAN RAP1GAP2 RAP2A RAP2B RARA RARB RARG RARRES1 RASA4 RASAL2 RASD1 RASL11B RASSF2 RASSF7 RB1 RB1CC1 RBBP4 RBL2 RBM14 RBM17 RBM3 RBMS1 RBMS2 RBP2 RBP4 RCAN2 RCOR1 RCVRN RDH11 RDX REEP4 REEP5 REG1A REG1B REG3A REG4 RELA REPS1 RET RETSAT RFC3 RFX4 RFXANK RGP1 RGS19 RGS20 RGS3 RGS5 RHBDL1 RHOA RHOC RIN1 RIPK2 RIPPLY3 RMC1 RMND5B RMP64 RNASE1 RNASE3 RNASE4 RNASET2 RND3 RNF113A RNF145 RNF186 RNH1 ROCK2 ROPN1L RPE RPIA RPL11 RPL12 RPL13 RPL13A RPL15 RPL18A RPL19 RPL28 RPL29 RPL32 RPL34 RPL35 RPL35A RPL36A RPL38 RPL39 RPL8 RPLP0 RPN2 RPS15A RPS16 RPS19 RPS2 RPS24 RPS27A RPS28 RPS3A RPS5 RPS7 RPS9 RPSA RRAS2 RRBP1 RRM2 RTN3 RTP4 RUNX1 RUNX3 RUSF1 RUVBL1 RXRA S100A10 S100A11 S100A14 S100A2 S100A4 S100A6 S100P S100PBP SACK1E SAMD4B SAMHD1 SAP18 SAT1 SBNO2 SCAF1 SCAMP1 SCAMP3 SCAND1 SCD SCEL SCG2 SCG5 SCN1A SCN3A SCN3B SCN9A SCP2 SCRN1 SCUBE3 SDC1 SDC4 SDCBP2 SDCCAG8 SDF4 SDHC SEC11A SEC16A SEC22B SEC23A SEC23B SEC23IP SEC24C SEC61A1 SEC62 SELE SELENOS SELENOT SELENOW SELP SELPLG SEMA3A SEMA3C SEMA4B SEPTIN5 SEPTIN7 SERBP1 SERF2 SERP1 SERPINA1 SERPINA10 SERPINA3 SERPINB1 SERPINB3 SERPINB5 SERPINB6 SERPINC1 SERPINE1 SERPINE2 SERPING1 SERPINH1 SEZ6L SEZ6L2 SF3A2 SFN SFRP1 SFRP2 SFTA2 SFXN1 SGCD SGK3 SH3BGRL SH3BGRL3 SH3GL2 SH3GLB2 SHB SHC3 SHD SHH SHMT2 SIRPB2 SIX1 SKAP2 SKI SLAMF6 SLAMF8 SLBP SLC10A3 SLC11A1 SLC12A2 SLC12A9 SLC15A3 SLC16A1 SLC16A3 SLC16A5 SLC17A6 SLC1A1 SLC20A1 SLC23A1 SLC25A23 SLC25A29 SLC25A6 SLC26A3 SLC27A2 SLC28A3 SLC29A2 SLC2A1 SLC34A2 SLC35A1 SLC35A2 SLC35A3 SLC35E2B SLC35G2 SLC39A10 SLC39A2 SLC39A4 SLC3A2 SLC40A1 SLC45A3 SLC47A1 SLC49A4 SLC4A2 SLC4A3 SLC5A1 SLC6A14 SLC6A6 SLC6A7 SLC71A1 SLC7A5 SLC9D1 SLCO3A1 SLCO4A1 SLCO4C1 SLPI SLU7 SLX1B SMAD2 SMAD3 SMAD4 SMAD6 SMAD7 SMARCA1 SMARCA2 SMARCA4 SMARCB1 SMARCD1 SMARCD3 SMC1A SMC2 SMC4 SMCO4 SMR3A SMTN SMU1 SNAPC1 SNAPC4 SNCG SNRNP27 SNRPA1 SNRPB SNRPD1 SNRPD2 SNRPE SNX1 SNX10 SNX15 SNX6 SNX9 SOD1 SOD2 SOD3 SORT1 SOX11 SOX2 SOX4 SOX5 SOX8 SP1 SPACA1 SPAG1 SPARC SPARCL1 SPCS1 SPDEF SPEG SPG7 SPINK1 SPINT2 SPN SPON2 SPP1 SPPL2B SPRY2 SPTAN1 SQLE SQOR SRC SRD5A1 SRGAP2 SRPK2 SRPX2 SRSF1 SSR1 SSR3 SSR4 SSX2 ST18 ST6GAL1 ST6GALNAC1 ST7 STAR STAT1 STAT2 STAT3 STC1 STC2 STEAP3 STK11 STK24 STK39 STMN1 STRA6 STRADB STRBP STS STT3A STX2 STXBP2 SUB1 SUCO SUGCT SULF1 SULF2 SULT1C2 SULT1E1 SUMO1 SUPT5H SUZ12 SWAP70 SYNCRIP SYNGR1 SYNGR2 SYNGR4 SYT5 SYT7 SYTL2 TAC1 TACR1 TACSTD2 TAF1C TAGLN TAGLN2 TANC1 TANK TAP1 TARBP2 TBCA TBL1Y TBX3 TBXAS1 TCEA1 TCF21 TCF4 TERT TESC TESK1 TF TFAP2A TFAP4 TFCP2L1 TFF1 TFF2 TFF3 TFRC TGFA TGFB1 TGFB1I1 TGFB2 TGFB3 TGFBI TGFBR2 TGM2 THAP8 THBS1 THBS2 THNSL2 THY1 TIA1 TIAL1 TIE1 TIMELESS TIMM50 TIMP1 TIMP2 TINAGL1 TJP1 TK1 TK2 TKT TLN1 TLR3 TM2D1 TM2D2 TM4SF1 TM4SF4 TM4SF5 TM9SF3 TMBIM6 TMC5 TMED10 TMED2 TMED7 TMED9 TMEM11 TMEM134 TMEM140 TMEM141 TMEM158 TMEM176A TMEM38B TMEM45A TMEM51 TMEM59 TMEM63A TMEM70 TMEM9 TMOD3 TMPO TMPRSS3 TMPRSS4 TMSB10 TMSB4X TMSB4Y TNC TNF TNFAIP2 TNFRSF10B TNFRSF1A TNFRSF1B TNFRSF6B TNFSF10 TNPO1 TNPO2 TNRC6C TNS4 TOP2A TP53 TP53AIP1 TP63 TPD52L2 TPI1 TPM1 TPM2 TPM4 TPMT TPR TPRA1 TPSAB1 TPST2 TPX2 TRA2B TRAF3 TRAFD1 TRAK1 TRAP1 TRAPPC14 TRAPPC9 TRB TRDN TREX1 TREX2 TRIB2 TRIM21 TRIM28 TRIM29 TRIM31 TRIO TRIP10 TRMT112 TRMT44 TROAP TRPA1 TRPM4 TRPS1 TSHZ2 TSPAN1 TSPAN14 TSPAN3 TSPAN32 TSPAN5 TSPAN7 TSPAN8 TSPYL4 TST TTC3 TTC8 TTK TTLL2 TTR TTYH3 TUBA1A TUBA1B TUBA3C TUBA4A TUBB TUBB1 TUBB3 TUSC3 TWIST1 TXN TXNDC17 TXNIP TXNRD1 TYMS U2AF1 U2SURP UAP1 UBA1 UBA52 UBAC1 UBC UBD UBE2C UBE2D2 UBE2E1 UBE2H UBE2I UBE2L6 UBE2M UBE2S UBE2T UCHL1 UCHL3 UCP3 UFD1 UGT1A1 UGT1A3 UGT1A6 UGT1A9 UGT2B4 UHRF1 UNG UPK1A UPP1 UQCR10 UQCRB UQCRC1 USF2 USP1 USP11 USP34 UTP18 UXS1 VAMP8 VARS2 VAV1 VBP1 VCAM1 VCAN VCL VCP VDR VEGFA VEGFB VEGFC VEGFD VGF VGLL1 VIL1 VIM VPS8 VRK2 VRK3 VTN VWA7 VWF WBP11 WDR41 WDR7 WDR77 WDTC1 WFDC2 WFS1 WIF1 WIPI1 WNT10B WNT2B WNT4 WNT5A WT1 XCR1 XIAP XPNPEP3 XPO1 XRCC4 YBX1 YKT6 YRDC YWHAB YWHAE YWHAG YWHAQ YWHAZ ZBTB38 ZBTB7A ZC3HAV1 ZC3HC1 ZCCHC2 ZFHX3 ZFP36 ZFP36L1 ZFP36L2 ZFP64 ZFTRAF1 ZHX1 ZIC2 ZNF101 ZNF134 ZNF136 ZNF175 ZNF177 ZNF200 ZNF217 ZNF24 ZNF267 ZNF28 ZNF34 ZNF354A ZNF43 ZNF512 ZNF528 ZNF532 ZNF546 ZNF552 ZNF557 ZNF613 ZNF652 ZNF658 ZNF770 ZNF780A ZSWIM6 ZWILCH ZWINT ZYX
